Paper: PMC12528847
Source: Rummagene, which extracts columns of genes from supplementary tables. Genes are given as human symbols even where the study used another organism, and not in the table's order.

Column: 2689288x251377015.nxml-Table_1-Level
Genes (6): C6, C4A, C3, CD6, C5, CYRIB

Column: 2689288x251377015.nxml-Table_2-Level
Genes (5): C7, C6, C4A, C5, SLC25A5
